Paper: PMC12406206
Source: Rummagene, which extracts columns of genes from supplementary tables. Genes are given as human symbols even where the study used another organism, and not in the table's order.

Column: jm5c01027_si_001.pdf-7-DMPK2
Genes (30): CSF1R, DYRK1B, DYRK2, DYRK3, DYRK4, EGFR, EPHA1, EPHA2, EPHA3, EPHA4, EPHA5, EPHA6, EPHA7, EPHA8, EPHB1, EPHB2, EPHB3, EPHB4, FER, FGFR1, FGFR2, FGFR3, FGFR4, FGR, FLT3, FYN, GRK1, GRK2, GRK3, MAPK3

Column: jm5c01027_si_001.pdf-8-GRK4
Genes (33): GRK5, GRK6, GRK7, GSK3A, GSK3B, HCK, HIPK1, HIPK2, HIPK3, HIPK4, IGF1R, INSR, IRAK1, IRAK4, ITK, JAK1, JAK2, JAK3, LATS1, LATS2, LCK, LIMK1, LIMK2, LRRK2, LYN, MAK, MAPK10, MAPK8, MAPK9, MAPKAPK2, MAPKAPK3, MARK1, STK11

Column: jm5c01027_si_001.pdf-9-MARK2_PAR-1BA
Genes (32): MAP2K1, MAP2K2, MAP2K3, MAP2K4, MAP2K5, MAP2K6, MAP2K7, MAP3K1, MAP3K2, MAP3K21, MAP3K3, MAP3K6, MARK3, MARK4, MAST3, MASTL, MELK, MKNK1, MKNK2, MUSK, MYLK3, MYLK4, MYO3A, MYO3B, NEK1, NEK11, NEK2, NEK3, NEK4, NEK5, NEK6, STK26

Column: jm5c01027_si_001.pdf-11-PKN1_PRK1
Genes (28): DSTYK, PLK1, PLK2, PLK3, PRKX, PTK2B, RAF1, RET, RIPK2, RIPK4, ROCK1, ROCK2, RPS6KA1, RPS6KA2, RPS6KA3, RPS6KA6, SBK1, SGK1, SGK2, SIK1, SIK2, SIK3, SNRK, SRMS, SRPK1, SRPK2, STK16, STK33

Column: jm5c01027_si_001.pdf-12-STK39_STLK3
Genes (29): NTRK1, NTRK2, NTRK3, SYK, TAOK1, TBK1, TEC, TESK1, TESK2, TGFBR2, TLK1, TLK2, TNIK, TNK1, TSSK2, TSSK4, TTBK1, TTBK2, TXK, TYK2, ULK1, ULK2, ULK3, VRK1, VRK2, WNK1, WNK2, WNK3, ZAP70

Column: jm5c01027_si_001.pdf-13-Kinase
Genes (15): AAK1, AGK, AKT1, AKT3, ARAF, ATR, AURKB, AURKC, BCKDK, BRAF, GRK2, PRKAA2, RAF1, RIPK4, TNK2

Column: jm5c01027_si_001.pdf-14-CaMK2a_CaMK2b_CaMK2d_CaMK2g
Genes (14): CASK, CDK12, CDK2, CDK20, CDK4, CDK5, CDK7, CDK9, CHEK1, CHEK2, CLK3, CSK, CSNK1A1, MATK

Column: jm5c01027_si_001.pdf-16-HPK1
Genes (19): EIF2AK1, ERN1, ILK, INSR, IRAK1, IRAK2, IRAK4, ITPK1, LATS1, LATS2, LIMK2, LYN, MAP2K1, MAP2K2, MAP2K3, MAP3K13, MAP4K1, STK10, STK11

Column: jm5c01027_si_001.pdf-17-MAP2K3
Genes (19): MAP2K3, MAP2K4, MAP2K5, MAP2K6, MAP2K7, MAP3K1, MAP3K3, MAP3K4, MAP3K5, MAP3K6, MAP4K3, MAP4K5, MARK2, MARK3, MARK4, MAST3, MAST4, MASTL, MELK

Column: jm5c01027_si_001.pdf-18-MER_TYRO3
Genes (17): MAP3K11, MAP3K21, MAP3K9, MET, MST1, NEK1, NEK2, NEK3, NEK4, NEK7, NEK8, NEK9, NLK, OSR1, STK24, STK3, STK38L

Column: jm5c01027_si_001.pdf-19-p38a
Genes (16): CDK11A, EIF2AK3, PAK2, PAN3, PDK1, PI4KB, PIK3C2A, PIK3C2B, PIK3C3, PIK3CB, PIKFYVE, PIP4K2A, PIP4K2B, PIP4K2C, PIP5K1A, RPS6KB2

Column: jm5c01027_si_001.pdf-20-PKCi
Genes (15): EIF2AK2, PKD2, PKN1, PLK1, RAF1, RIPK1, RIPK2, ROCK1, SBK1, SGK1, SGK3, SIK3, SLK, SMG1, SNRK

Column: jm5c01027_si_001.pdf-21-SRPK1
Genes (13): MAP3K20, SRPK2, STK32C, STK33, SYK, TAOK2, TBK1, TLK1, TLK2, ULK1, ULK2, ULK3, VRK2
